Paper: PMC8812694
Gene lists read by software from the paper's tables and supplementary files (Rummagene). Names were converted to human gene symbols, whatever the organism studied; row order is not kept.

Column: cm9-135-365-s001.docx-0-Gene_symbol
Caption: Supplemental Digital Content
Genes (20): BNIP3, NAMPT, TNFSF10, ERBB2, MYC, ITGB4, CXCR4, IL24, TP63, DIRAS3, DLC1, GAA, CTSD, ERN1, DDIT3, FOXO1, CDKN2A, TP53, TSC2, EIF2AK2
